Source: Rummagene, which extracts columns of genes from supplementary tables. Genes are given as human symbols even where the study used another organism, and not in the table's order.

Genes (6): BAG6 C6orf47 CLIC1 GPANK1 MSH5 PRB3
Column: 41598_2021_Article_91568.nxml--Marker_Group
Caption: by G5 and G6. Group G3 produced hybrids with lowest mean grain yield (Table **10**)  Mean grain yield of all the population hybrids when the representative parental population of each marker group were crossed to the rest of the marker groups, along with PMPH, PBPH and PCH in pearl milletG2G5G6G1G4G7G3

Paper: PMC8190140
